Paper: PMC12055583
Source: Rummagene, which extracts columns of genes from supplementary tables. Genes are given as human symbols even where the study used another organism, and not in the table's order.

Column: 41375_2025_2575_MOESM1_ESM.docx-4-Western_blotting
Genes (7): BCL2 BCL2L11 CCND3 CD19 DYRK1A MYC PTPRC
